Source: Rummagene, which extracts columns of genes from supplementary tables. Genes are given as human symbols even where the study used another organism, and not in the table's order.

Genes (13): KIR2DL4, KIR2DS2, KIR2DS1, KIR3DL3, KIR3DL1, KIR2DS4, KIR2DS3, KIR2DS5, KIR3DL2, KIR3DS1, KIR2DL2, KIR2DL3, KIR2DL1
Column: cancers-13-03267.nxml--Genetic_Factor
Caption: 0.048, but not Bw4-80T positivity (p = 0.698), between the HCC and non-HCC groups (**Table 2**)  Frequency of HLA-Bw4, -Bw6, -C1, -C2, killer cell immunoglobulin-like receptor (KIR) genes, and KIR genotypes in patients with and without hepatocellular carcinoma (HCC)HLA-Bw4HLA-Bw4-80IHLA-Bw4-80THLA-Bw6HLA-C1HLA-C2KIR2DL1KIR2DL2KIR2DL3KIR2DL4KIR2DL5KIR2DS1KIR2DS2KIR2DS3KIR2DS4KIR2DS5KIR3DL1KIR3DL2KIR3DL3KIR3DS1Genotype A/AGenotype B/x

Paper: PMC8267716
